Gene lists read by software from the paper's tables and supplementary files (Rummagene). Names were converted to human gene symbols, whatever the organism studied; row order is not kept.

Genes (10): CNP, PLP1, APC, MOG, GAPDH, OLIG2, SOX10, OLIG1, ACTB, MBP
Column: ijms-22-09473.nxml--Abbreviation
Caption: the manufacturer’s recommendations. Gene expression was then evaluated using specific TaqMan® gene expression assays (**Table 4**)  TaqMan® gene expression assaysNG2 (CSPG4)OLIG1OLIG2SOX10APCPLP1CNPMOGMBPAbbreviationACTB18SGAPDH

Paper: PMC8430601
